Source: Rummagene, which extracts columns of genes from supplementary tables. Genes are given as human symbols even where the study used another organism, and not in the table's order.

Genes (9): ATM BARD1 BRIP1 CHEK2 MRE11 MSH2 NBN RAD50 TP53
Column: nihms641969.nxml--Variant_s

Paper: PMC4465412
